Paper: PMC11089003 (part 10 of 10)
Source: Rummagene, which extracts columns of genes from supplementary tables. Genes are given as human symbols even where the study used another organism, and not in the table's order.

Column: 41593_2024_1600_MOESM10_ESM.xlsx-Other_myeloid-gene
Genes (820): SELENOK CDKN1A SELENOW TMEM123 SAT2 GOLGA4 GSTM3 APEX1 DDX5 SNRPG RPL39 RPL7A STK3 HMGB2 CSRNP1 RTN4 TMEM107 RPS27 COTL1 RBMX NCK2 CD40 UGCG C19orf38 LDHA CDC42SE1 PMAIP1 C12orf75 ALAS1 SAMSN1 PRELID1 MAF TWF1 NOL7 TNFSF10 STX7 NABP1 CD300A ATF6 LIPA ATP5F1E PRRC2C CREBRF FUCA1 SPATS2L CD68 HLA-DPB1 ARF4 VPS13C P2RY12 PLEK SCIN VEGFB WWP1 BLVRB KCTD7 TREM2 P4HA1 LGALS9 TARS1 TMSB10 NEK6 SH3RF3 GLS RAB5IF MCOLN1 TSC22D3 OPRM1 SLC2A5 RNF130 RTTN SIGLEC1 TLR2 JDP2 STING1 CTSH IL17RA ARHGAP25 TNFRSF1A OSM TUBA1A GNPDA1 B4GALT1 PIM3 ANKRD22 KLF6 CFD GGTA1 RUNX1 EFHD2 SLC39A1 IFNGR1 TMCO1 RPS2 RBM8A CD58 IGFBP4 GTF2B ATP6V1F NASP DNAJB1 RPLP1 MOB4 RABGGTB DNAJB11 UBAC2 SORL1 DYNLL1 SNX29 GRPEL1 SCN9A OSBPL1A IER5 GPR34 AKR1B1 LIMK2 CCNH RPL8 TBXAS1 SPATA6 NANS MX2 NACA TRIB1 HIPK2 ARHGAP9 NFKB2 IFIT3 PILRA CHI3L2 GOLPH3 SLC35B1 RPS28 REL USP15 RPL11 CCND1 FAM53C GPNMB FABP5 NAIP KLF3 SRSF3 PTMS PPP1R10 RPL35A MARCKS PLAUR CD83 LYVE1 JUN SLC20A1 TRA2B CCDC85B CHCHD2 NFKBIZ RNF13 DAB2 TGFBR1 NUP62 NIP7 RPL14 EML4 SERPINA1 IER2 NFKB1 SEC61G HNRNPK TDG MIDN YBX1 IL7R ENPP2 MIS18BP1 EGR3 TAF9 ITGAV GALNT1 SLC25A37 TLR1 SLC15A3 PAG1 MYO1G COX17 CEBPA ABI3 LRG1 FKBP2 IDH1 BATF3 RASSF2 TNFRSF10D ITGAX HERC5 MANF PDXK RPS15A GPATCH4 BCL2L1 MS4A6A TERF2IP HIF1A VMP1 HSPA8 MTCH1 SLCO2B1 GADD45B RSRC2 EHD4 TGFBI SOD2 PSMC4 EEF1A1 H3-3A EIF2S1 F13A1 MMRN1 NKIRAS2 ADGRG1 SRFBP1 FCGRT CHST11 SKIL APOC2 PIM1 SRA1 DNAJA1 PLSCR1 RPL13 ZFHX3 TMED9 LRRK1 CREG1 HSP90AA1 GPX4 NOP58 PLEKHO1 RPL38 IFI6 DNAJC2 CCL8 ARPC5L HSPA9 EVI2B BATF CEBPB XBP1 RPS19BP1 RPL32 SNRPB2 PSMC6 SERPINB9 GRAMD1A ZNF787 IFRD1 DNAJC3 NAA38 EGR1 ZC3H15 BNIP3L TASL ICAM1 SDF2 FHOD1 MAP3K8 GK CSNK1A1 CD14 MAML2 HMOX1 CALHM6 APOC1 SELENOT CACNB4 FCGR3A HIVEP3 POU2F2 EIF2S2 BID PCMTD1 TLNRD1 IL4R ZFP36L2 ATP5MG H2AC6 FSCN1 IQGAP2 CD84 PHC2 RPL41 SERTAD1 WNT5A STOM SH3BP1 RAB31 HNRNPDL IKZF1 DERL2 RHBDF2 KLHL24 RAN SRP19 MGST3 SUB1 UQCRB LACTB ETV6 PLK3 INTS6 HLA-DMA CTSC AK2 C3 LY6E HSPA1A RNF149 PSTPIP2 ANKRD44 GNAS FES APBB1IP SLC11A1 CD93 SPCS3 LGMN IFIT2 CPEB4 SPP1 ARMCX3 IL1RAP EVL MTHFD2 FOXO3 ADGRE2 FAM89A CPM PPIG RPS12 TGFB1 ALOX5AP DUSP2 FMN1 CLEC7A ILK C12orf57 SELENOP PDE4B GNL3 CCL3L3 NFIC UBE2M NR4A2 HSPA6 PHF20 AMD1 PKN2 SELENOS MORF4L2 SF1 SRGN RPL30 TYMP CHD1 C5AR1 RPLP2 IFITM2 S100A13 CALR CKLF SLC1A5 DDX21 RPS4X RANBP9 GLUL MRPL52 MTUS1 LILRB5 HSPE1 PPIF UBE2N GOSR1 NAP1L1 SOCS3 TCP1 BRIX1 AKIRIN1 LMO2 U2AF1 IL1A BAZ1A IRF1 PLA2G7 LIMD2 JUND IFI16 ACY3 RPL37 GTPBP4 SARAF RPL36 FOS NLRP3 LY96 TXNIP ZFP36 SSR2 KDELR2 TM2D2 CASP4 ELOC UBE2D3 DSE MAGT1 FHL3 BHLHE41 CD163 BUD23 DENND3 BRD2 VIM GAS6 MBD4 TIAM1 ABCA1 RAB5A NPL HRH1 CD28 CASP1 FLOT1 BCL6 B3GNT5 CCL4 DUSP1 HSCB BLOC1S1 TNFAIP3 RBM3 EGR2 CCR1 SNRPD1 SH3BGRL YBX3 RPS13 CYCS HSPA5 CEMIP2 SLC7A8 SAMHD1 CISH CCT8 MTSS1 RPL29 NPC2 CDV3 LAIR1 SAMD9 MCL1 C5orf15 THBD TOP1 PTPRE RPL22L1 CCT6A PSMD12 RSRP1 GPR65 DNTTIP2 SLC1A3 BIN1 H1-3 EIF1B FCGR2A RASSF4 LGALS3 NFKBIA HCK IFIT1 ZNF24 ZFP36L1 TIMP2 PLXND1 SFPQ MERTK PNP RGS2 ARHGAP26 S100A8 PTPN2 SRSF7 TAGAP PUF60 ARID5A UTP11 GRB2 HNRNPAB RPS3A GYPC NMRK1 RPS15 SLC16A3 DDX3Y TIFA BCL2A1 CCL3L1 TNF YPEL3 COA4 MAP4K4 PRMT1 TBL2 PDK4 PUM3 MYDGF CTNND1 PFN1 SIGLEC10 PPP2R2A PYCARD C1D RPS8 C1QB SPRY2 CXCR4 GCA MAN1A1 RASSF8 MS4A7 HSPH1 AXL CFL1 PROCR SGK1 RPL26 RPL10 OSTC RNASE1 SMAP2 SPRY1 NME1 RHOB IFI44L BTG2 APOL6 CTSD ATF7IP2 DNAJB9 P2RY6 C1QC ATP6V1G1 TAL1 YWHAH MLKL OTUD1 RPL19 RNF213 H1-10 GCH1 ENO1 HSPA13 ISG15 NAV2 CYBC1 TTC14 CSTB STMN1 CCL4L2 CTTNBP2 ID2 MGAT4A CMTM6 CUL1 SUSD6 PGK1 ELF1 PPP1R15B CCL3 RAMP1 RGS1 COX7A2 LTBR LAT2 RGS19 RPF2 PPP1R18 GPR84 SERP1 ATF4 TLE4 DAPP1 FYB1 OLFML2B FOSB MPEG1 HPS3 TMIGD2 RPS24 CEP170 HERPUD1 ARL4A KRT10 ERP44 TMBIM4 IFI30 HLA-DRB1 RB1 PPP1R15A HLA-DRA PCM1 TESC AFF4 RPS21 LYL1 PTPRC BACH1 JAK3 SLC40A1 CH25H HAMP RSAD2 CHORDC1 PELI1 SEC61B GNB2 IER3 VDAC1 NRBF2 HSPD1 SFMBT2 EIF3J CHCHD7 SP100 HLA-DPA1 TUBA1B EIF4A1 PTPN1 CCT5 LAP3 SBDS HYAL2 CREM ABCC5 NR4A1 TPM1 KIF5B CLK1 ETS2 PLAT MOB3C ACER3 HSPA1B CD48 DDIT3 CCT2 ARFGAP3 PHACTR1 PFDN2 ZNRF3 SCARB2 ASAH1 MRPL17 CCL2 PSMD7 MYC PTRH2 ATP5MC2 FCGR1A A2M ST8SIA4 CEBPD CCDC88A JUNB OTULINL HP1BP3 BCAS2 COLEC12 RGS16 SRSF2 FTL CENPF FKBP5 LCP2 POMP MKI67 EIF1 RPS14 RPS23 TMEM165 CD74 VASP MS4A4A RILPL2 GRN SBNO2 TPI1 KDM6B YTHDF2 YME1L1 BZW1 CD37 CCNL1 S100A9 RPN2 SLC2A3 PSMB5 RPS3 NSRP1 ARHGAP5 PRKCA PIK3R1 CMTM3 C1orf162 NFKBID NCF1 PSAP DDX17 HHEX CYFIP1 GNA15 RPL34 IDI1 MRPL14 TIMM17A RENBP VSIR TAF1D TMEM70 HNRNPM PLTP PDCD4 HLA-DRB5 STAT3 CLIC1 JMJD6 IL4I1 RELB EIF4A2 AMOT SRGAP1 SAT1 RPS27L SPARC PPIB PSMA3 SDF2L1 PA2G4 RNF7 PDIA3 H1-4 HSP90B1 GLIPR1 RSL24D1 SIPA1L2 EBI3 IFNGR2 TNFRSF12A HNRNPA2B1 HEXA DDX3X RIN2 FPR1 HLA-DMB CGAS DIPK2A FERMT3 BCL3 CHCHD10 SLC3A2 SCO2 PNISR RPL37A BRI3 RAC1 CCT3 HLA-DQA1 RNF144B KLF2 LGALS1 CHSY1 IL1B NXT1 RACK1 PELO NFKBIE PFDN5 MT2A HRH2 ZEB2 HSP90AB1 ZMAT1 CD69 P4HB NECTIN2 RERE TAPBP ZNF593 FKBP1A CORO1A PTP4A1 TOMM40 NIFK ATF5 CD36 TLR10 GNAI2 H3-3B ATM EIF2A INKA1 DHRS9 CD9 CAMK2D DDIT4 NOP56 EIF5 H2AC18 CCL4L1 NENF SERPINB1 ITSN1

Column: 41593_2024_1600_MOESM10_ESM.xlsx-Doublets_LowQ-gene
Genes (1188): LAPTM5 HS3ST1 GLUL YWHAH TNKS2 SON THRA ATP2A2 IQGAP2 RUNX1 APOE IL1B HADHA KLF4 EXOC3 EPN2 UBE3A CD74 PCBP2 CASP1 SPAG9 UBL5 SMAP2 HLA-DMA SELENOM RPL12 NDUFA6 PPIG CD4 ROMO1 PRDX4 ZSWIM6 HMGN2 TANC2 CXCL12 SRGAP2 KLF6 IGFBP4 NOP53 RPL23 NENF ATP5ME TGFBR2 PDK4 RNF10 TRPM3 HLA-B S100A9 MSN GMPS COX6C GNPDA2 PLCL1 TIMP2 ID3 MOBP ACTR3 COX5A EIF3F CSNK1A1 PSMC3 PTPRZ1 EIF4A2 NOP10 CD9 CALHM6 CD63 GNG11 EPSTI1 PDIA3 SELENOH ASRGL1 TMEM219 CCNI SRI ARID1A TUBA4A CHD4 ATP5MC1 PURB PTGER4 ARF4 ATRX HSPA5 ST6GAL1 RB1CC1 NIPBL GJA1 ITM2A ZIC2 COXFA4 RPL14 CMTM5 LGALS3 HIGD1B CCND1 ADGRG1 ADAP2 VSIG4 BRD1 ATP5PF CD163 SCG3 CHI3L2 HNRNPU CH25H WNK1 PURA RGS16 GOLM2 STMN2 TIFA CAMK2G HSD17B8 TUBB2A RPL10A AKR1B1 TRIR APP INPP5F CPEB4 MCF2L2 BTG1 TIAM1 LYN CDKN1A PEBP1 SIRAL2 AKR1A1 DAAM1 CD83 S100A1 SMARCA5 UBL3 SF3B6 HSD17B10 APC COX7A2 SLCO2B1 CTTNBP2NL CUL3 STRN3 REEP5 RNF181 CD69 ARL4A PMEPA1 C12orf57 AIF1 ZBTB18 SOX9 PLAUR TMEM256 DHX15 BCAM ATM LYSMD2 R3HDM1 ZNF608 PCBP1 SQSTM1 H3-3B RNF13 ARID5B ARID4B PSMD1 LEF1 SARAF TUBA1A DNAJC19 OLR1 PKN2 HINT2 PNISR ETV1 ARHGAP31 CX3CR1 CNBP NR4A1 SEMA6D CELF1 HSP90AB1 CSNK2A2 MXI1 CXXC5 PSMB1 CASP4 NDUFB11 ADD3 HDLBP FLT1 DNAJA2 CUEDC2 SRSF2 IFNGR2 IFNGR1 UBA1 S100A13 EIF4G1 NAMPT PLEC BICD2 DDX5 RPLP0 NDUFB9 RRBP1 KTN1 MT-ND5 PABIR1 SELPLG PAQR8 GCLM APOC1 QKI DST CDH11 MT-ATP6 TIA1 RPL13A HSBP1 BMPR2 ERGIC3 PPP3CA S100A8 VPS25 CRK RAB14 COX7A2L ALAD BAG6 GUK1 TAF1D CXCR4 SGMS1 CDC37L1 SMCHD1 WBP4 CDC42 LAMP1 SPARCL1 SCIN BANF1 HLA-DRB1 RBBP7 SSR2 PTPRC GPNMB BAZ2B C1QC HNRNPA0 SLC6A1 ATXN7L3B MACF1 GABARAPL2 NPC1 CD59 RPL3 EPC2 TGFBR1 ADAM10 CHD6 PLSCR1 RPL36AL RPL18 RALA VDAC3 RAMP2 MAML1 CTSC MRPL52 ATP5PO KMT2A ATP1B2 SAT2 INPP5D PSMD6 PLK2 PRELID1 NDUFC1 BST2 MAN1A2 RPS4Y1 PTPRD RPS4X LRMDA BAX PPP1R15A BPTF ITPR2 FUBP1 SP110 MYO1B SMAP1 RNASE1 LITAF ISCU TCF7L2 TASOR DMD GARRE1 ZNF800 BRK1 FERMT2 RPL4 GPCPD1 UBB SRP9 SUB1 CD2AP DPM3 ATP6V0E1 PMAIP1 VIM ATP5F1C IFIT3 IFI44L FN1 SLC16A1 CD36 IFRD1 KRT10 ZMYND11 NOL7 ACTC1 SLCO1C1 GSTO1 MLLT3 IFIT1 SRSF7 BNIP3L ATP6V0B NLGN1 RPL8 RPS29 TNF ZFAND5 NR4A2 TAX1BP1 TPM2 CPD ACOT13 PLIN2 PDCD10 NDUFB7 SELENOW NNAT MED19 NRIP1 VEZF1 EPAS1 RBPMS MATR3 PTGS1 ATP1A2 PLD4 SMC1A CCL4 MORF4L1 EGFL7 RELB POGLUT3 MT-ND3 GTF3A STK39 FOS KCNJ2 DDRGK1 CMTM8 NDFIP1 PDCD5 NACA RASGRP2 HDAC9 CPVL SORBS1 UBR5 DRAM2 PLCB4 PTGDS JUNB SGCE IRF2BPL CXCL8 PSMB5 MZT2B DUSP23 SP3 APLP2 WASF2 ARHGAP25 GAS6 EIF3I CNOT4 SF3B1 PSMB6 ATP2B1 MYL12A PTPRB CBX7 ARPC5 CRYAB RPL39 ATP5MF ITGA6 KLF7 SF3B5 KCNJ13 UBE2Q1 TMEM60 PFDN6 PMP22 PRPF38B ZNF207 EIF5 TLR7 VAPA PAIP2 MT-CO2 OXCT1 EEF1D MEF2A EFCAB14 SOX4 DNM3 SLC25A4 ALDOA ZFHX3 ARL8A SEMA4D RNH1 LRRC4 MSL1 MKRN1 CIAO2A TM2D3 ACTB CAMK2N1 NAGK NFIA DUSP1 IGFBP7 A2M RETREG1 TNFAIP3 ATP5PD MRC1 MBNL2 SYF2 LDHA DLGAP4 EFHD2 SLC25A3 GNAQ RDX RAP1A MYL6 MT-ND4 FAM76A TUBA1B COLEC12 MT2A TMBIM4 CLDN10 SSU72 MAP7D1 RBM8A CHIC2 BID HLA-DRB5 SALL1 ZBED6 VDAC2 VSIR BBLN SRGN ERLEC1 CLEC7A IFIT2 EIF2AK2 TOMM7 PHF14 MT-ND1 SNX18 YY1 OSTC KCTD12 MGST3 CKB SERP1 TPI1 ADCY7 SYT6 TLN1 SPARC NBL1 KIF1A PICALM RSPH9 PIH1D1 UBAP2L CCL2 SLC4A4 DBI SDC2 FOXP1 SASH1 RSBN1 PSMD11 EIF3M RBM25 U2SURP PPP1CC OAZ1 ETS1 PPP2CA ITGAV MT1M RPSA CKAP5 ITM2C PAQR5 GJC1 BCL2A1 CDK12 S100A11 HSPA8 ARHGAP5 CTSZ GSK3B LAP3 GNB2 TMEM119 G3BP2 APRT HLA-DRA CAPRIN1 PRKAR1A SH3GLB1 DAB2IP NDUFA1 RPL41 RAB13 LSM12 GNB1 RNF7 RABAC1 NDUFS3 CCL3L1 RILPL2 CFAP36 ATP5F1D PSME2 NDUFAB1 CHMP2A RPS16 C1QB YWHAQ TBCB TOB1 H2AZ1 IL6ST UBQLN2 GAL3ST4 HRH1 PYURF SDHB HOOK3 TPR PHPT1 ZFP36L2 TUBB PPFIBP1 PGP APLP1 ANXA5 LGALS9 PSMB3 IFI30 CUTA MT1F TSPAN5 ACTG2 DUT HECTD1 BTBD7 CLTC GMFG GPSM3 MCEE CNOT6L PCDH9 SLC4A7 CTNNBIP1 CPE FAM107B ANK2 RPLP1 HNRNPF GALNT2 TTC14 NIBAN1 PITPNA YWHAE RPS11 SRRM1 FXYD1 MT-ND4L H4C3 CHCHD7 MERTK WAPL GPX1 RPL23A NCKAP1 RSAD2 NCKAP1L COMMD6 REXO2 TNRC6A CLCN4 GLRX NRP2 USP2 DAG1 CXCL10 AGR2 OLFML3 TGFB1 LAMTOR2 BIRC6 RSL24D1 PARK7 PSMD7 UBE2D3 HSPA4 HOPX HEXB SPTAN1 EIF3A RBM39 TSC22D1 FCGR3A TAOK1 FJX1 MT-CO3 JMJD1C FAM110D NCAM1 HERC5 FEZ1 FCHO2 ARGLU1 IFI16 SLC11A1 RAB2A PTAFR BLOC1S1 GYPC TMEM208 CSF1R ENTPD1 SF3B2 ZCRB1 SMC6 SRPRA CCL3 LTC4S EDNRB CPM SCRG1 ABHD2 ATP5F1B ADNP GLUD1 RPL6 GPM6B PRRC2C TOP2B TSPAN3 B3GNT2 BMP2K TSN SMS VCL VTN PHACTR1 EPB41L2 RGL1 LRRC8A UBE2E3 SLC1A3 CSNK1E ENO1 CCL4L1 HINT1 PIM3 DNPH1 ASAP1 MAML2 PLA2G7 CALM1 CALR YIF1B LGALSL RBM42 SLC30A1 TMEM223 AP1B1 PUF60 EWSR1 TTLL7 ZRANB2 NDUFS8 LHFPL2 TMEM147 TM9SF2 RPS2 HSPE1 MAF COX8A MKNK1 ACTR10 RPS28 LIX1 IFITM2 NRXN1 FTL RBBP6 PLEK CACNB4 PTMA ARHGAP29 MT-CO1 LUZP1 GPR84 UBA52 MAT2A CCDC88A TMEM176B TCF4 SAP30L IMMP1L SLC2A1 ZMIZ1 MAPT CITED4 TJP1 TUBB4B RPL29 NSMCE4A PPP1R11 HLA-E IRF2BP2 EMC7 AKIRIN1 RPL22L1 HACD2 MTDH PBX1 SLC12A2 SFPQ CADM2 ARHGEF12 ROCK1 CDC50A PRDX1 FABP5 BCLAF1 TGFBI PUM2 TYMP LY96 ERH NDUFA8 RHOA UBE2NL MSI2 DNAJC3 PSMA7 RPS15A MLEC LGALS1 NDUFB2 NAXE RGS1 ICAM1 ARF1 IER2 ATP5MC2 ZBTB20 MPRIP ASAP2 PUM1 ITIH3 SRRM2 CD48 TP53INP1 PTMS IRF2 RAB11A NFIX SMARCD1 RPL36 UQCRC1 PGLS DAZAP2 IRF1 ORAI1 IGF1R ETFB SERBP1 LPAR5 SLC6A6 ERBIN MX1 AFDN NR2F2 MARCKSL1 RPS21 HERC2 CAPZA2 LENG8 SECISBP2L GATM HNRNPK C3 DNM2 C19orf53 NR3C1 PREX2 EBI3 TRMT112 UBN1 DNAJC10 PSENEN DYNLL2 KLF2 SRP14 PDE4B ABCG2 VAMP8 RCN2 TMEM230 TIMP3 CFL2 MT-ND2 UQCC2 PLPP3 SCN9A MANF TMEM14B COPB1 SRSF5 PSMD4 TNFAIP2 MX2 IL4I1 PYGL JAG1 NCF1 POLR2F IER5 SDCBP NDUFB4 PNKD PIN4 TBCA RPS18 GRK2 NFKBIZ PPA1 RBM5 UTRN TM9SF3 HLA-DQA1 AP1G1 DNAJA1 EIF1 GALNT10 PPIA GNAS KITLG MARCKS H3-3A CWC15 MRPL2 SOSTDC1 CHD7 PHB2 TAF10 SLC7A10 PHYHIPL UBN2 TNRC6B RSU1 KRAS RORB YWHAZ NSD3 ZFP36L1 ACSL3 ADORA3 IFT20 THOC2 MPP1 HNRNPA3 PLP1 AHCYL1 GATAD2B LSAMP NTM FZD2 SIGLEC10 CCL4L2 TSPAN7 LSM3 CTNNB1 CCL8 SEC61G RAB32 F13A1 HSP90B1 OGT AHNAK HMOX1 PSMA3 KIF5B GNAI2 SMARCA2 PTN SELENOK NPTN CLTA B2M ADA2 SEC62 RPS6 RALBP1 KCMF1 VCP TFDP2 CTCF SORT1 ITM2B CALD1 C6orf62 ID4 IL6R NFKBID IL10RA EGR1 MKI67 RPL21 VASP FILIP1L MRAS WASL SLC25A6 FCGBP CLCN3 PALMD PLTP RAPGEF5 RAMP1 SRGAP2B RPL7A GNA11 YBX1 HVCN1 LILRB5 KMT2E CSRP2 HNMT LIMCH1 DDX17 BASP1 PABPN1 KIF1B PAFAH1B1 SREK1 CADM4 RHEB CSDE1 DCLK1 ZNF90 DDX21 MT-CYB CSTB SERF2 MARK3 TMED10 FAU SCAMP2 NDUFS4 RPSA2 SH3BGRL RAB21 VEGFA NR1D1 ISG15 GNAO1 MGAT2 TOP1 OTUD1 CD14 SPTBN1 CD58 RORA PSMB2 LRP1 PTPRA CALM2 RND3 MRC2 OOEP ZFP36 COX7B HIPK1 TSPAN13 MBNL1 USP34 MT1E PSMD12 HUWE1 PRRC2A RSF1 PCOLCE PSMC5 SYT11 CANX MED13 CHD9 CD37 GCA PFN2 MYH9 ATP5MJ SORL1 HMGB1 SLC1A2 OSBPL1A RBMS1 RSL1D1 IFITM3 RPL31 NDUFS5 RAP1B TMEM107 NSD1 SUMO2 TMEM47 TSPO CALM3 IL1RN CYFIP1 HNRNPA2B1 CREBBP LIMD2 RBM26 MINDY2 UBE2B ELOB ADIPOR1 DOCK4 HNRNPA1 CCL3L3 DYNLL1 GSTM3 HLA-DQB1 ESD GRIA2 ARLN TPM1 MYCBP2 VCF1 NKX6-2 RTRAF PHF20L1 HMGN1 SNRPE RPS26 HLA-DPB1 DPM1 CDH2 PNN GADD45B CXCL14 SH3BGRL3 FKBP8 BOD1L1 KMT2C SPIDR EIF4G2 MT3 ATP5MC3 ABHD6 MT1X EEF1B2 HPGD PGK1 SOX2 ATP1A1 H2AC25 CNIH4 RAPGEF6 SPCS2 RASSF4 PTPN2 HTRA1 COPS6 RPL5 PPT2 TXNL1 WDR26 MBD2 FCGR1A STING1 UBC ASH1L SCAND1 HLA-DPA1 NAA20 FOLR1 PSTPIP2 AGPAT3 NEDD4 FYN DCTN3 SESN3 SLAIN1 IFI6 SEC11C LRRC8C CBR1 MPC2 RAB11B NDUFV1 PTEN TECR DDX18 PNRC1 RBM3 NCOR1 S100A6 UQCRH CBX3 SKI DHRS9 CEBPD SH2B3 ZNF148 ARPC2 FSCN1 RPL26 ROCK2 SPOCK2 PPP2R5A UBE2L6 MFAP1 DENND11 OST4 FOSB SLC71A1 HNRNPD SPP1 LUC7L3 CBX1 FAM120A ELAVL1 USP53 TMEM33 HIGD2A KLF13 ASAH1 ATP5MG SRSF1 HLA-C MAG NSFL1C NDUFB6 GPM6A NFIB CADM1 PDPN CSMD3 RNF130 STMN1 KLF9
